Paper: PMC8044152 (part 1 of 2)
Source: Rummagene, which extracts columns of genes from supplementary tables. Genes are given as human symbols even where the study used another organism, and not in the table's order.

Column: 41467_2021_21843_MOESM7_ESM.xlsx-Supplementary_Data_6-Unnamed_8; 41467_2021_Article_21843.nxml--Gene_set_gene
Caption: Dataset 6
Genes (5): FGFR3 IGF1R NPPC NPR2 SHOX

Column: 41467_2021_21843_MOESM6_ESM.xlsx-Supplementary_Data_5-Supplementary_Data_5
Caption: Dataset 5
Genes (1996): A3GALT2 AAGAB AAK1 AAMDC ABCA3 ABCB4 ABCE1 ABHD15 ABHD8 ABR ABRAXAS2 ABT1 ACAN ACBD4 ACO2 ACOXL ACP5 ACP6 ACSBG1 ACSM3 ACSS2 ACTG2 ACTR3 ACY3 ADAM12 ADAM17 ADAMTS10 ADAMTS12 ADAMTS17 ADAMTS19 ADAMTS2 ADAMTS3 ADAMTS5 ADAMTS6 ADAMTSL1 ADAMTSL2 ADAMTSL3 ADAMTSL4 ADAP2 ADAR ADARB2 ADCY3 ADCY5 ADCY6 ADCY9 ADGRD1 ADGRG6 ADGRL1 ADGRV1 ADISSP ADO AFAP1 AFAP1L2 AFF1 AFG1L AFG2A AFM AGAP1 AGFG1 AGPS AHCYL2 AHRR AK3 AKAIN1 AKAP13 AKR1A1 AKR1C1 AKT1 ALCAM ALDH1L2 ALG12 ALG6 ALMS1 ALPK3 ALPL ALX4 AMZ1 ANAPC5 ANGEL2 ANGPT1 ANK3 ANKFN1 ANKH ANKRD13B ANKRD30A ANKS1A ANO1 ANP32B ANPEP ANTXR1 ANXA9 AOC1 AOPEP AP1G1 AP3B1 AP4E1 AP5B1 APBB3 APC APLNR APOC4 APOE APOLD1 ARAP3 ARF3 ARHGAP10 ARHGAP12 ARHGAP21 ARHGAP22 ARHGAP24 ARHGAP26 ARHGAP32 ARHGEF11 ARHGEF12 ARID1A ARID1B ARID3B ARID4B ARID5B ARL11 ARL14EP ARL15 ARL6 ARRDC4 ARSB ARSG ARSI ARSJ ARSL AS3MT ASAP1 ASB1 ASPN ASTN2 ASXL2 ATAD2B ATAD5 ATF1 ATF6B ATF7 ATG12 ATG7 ATL2 ATP1B2 ATP2B2 ATP5MC2 ATP5MK ATP6V0A2 ATP7A ATP8B1 ATP9A ATP9B ATR ATRX ATXN10 ATXN3 AUP1 AVL9 AXIN1 AXIN2 B3GAT3 B3GLCT B3GNT7 B3GNT8 B4GALNT3 B4GALT7 BABAM2 BAG3 BAIAP2 BANF2 BARHL2 BBS1 BBS10 BBS12 BBS2 BBS4 BBS5 BBS7 BBS9 BCKDHB BCKDK BCL11A BCL2L11 BCL2L12 BCL2L2 BCL2L2-PABPN1 BCL6 BCL7A BCL9 BCL9L BEND6 BHLHE40 BICRA BIRC6 BLM BLMH BMAL1 BMF BMP2 BMP5 BMP6 BMPR1B BNC2 BNIP3L BNIPL BOC BOK BPTF BRAF BRAP BRCA2 BRD3 BSN BTBD9 BTK BTN2A1 BTN3A1 BUB1B C10orf71 C12orf56 C16orf95 C20orf203 C22orf39 C5 C6 C6orf58 C8orf34 CA2 CAB39L CABLES1 CACNA1D CACNA1H CACNA2D3 CACUL1 CADPS2 CALCB CALCOCO2 CALCR CALU CAMK1D CAMKMT CAMP CAPZA1 CAPZB CARNS1 CARS1 CATSPERB CAV2 CBLB CBX6 CCDC171 CCDC175 CCDC28B CCDC3 CCDC50 CCDC6 CCDC66 CCDC73 CCDC8 CCDC85A CCDC88A CCDC91 CCNA2 CCND1 CCND2 CCND3 CCNE1 CCNF CCT6A CD276 CD2AP CD59 CD79B CDADC1 CDC14B CDC20B CDC23 CDC42BPA CDC42EP3 CDC42SE1 CDC42SE2 CDCA7L CDH11 CDH22 CDK14 CDK17 CDK5RAP2 CDK6 CDKN1A CDKN1B CDKN2C CDS2 CELF6 CELSR2 CENPF CENPM CENPO CENPP CENPW CEP104 CEP112 CEP120 CEP128 CEP135 CEP192 CEP250 CEP290 CEP63 CERK CERS2 CES3 CFAP299 CFAP61 CFAP65 CFDP1 CHCHD3 CHD1L CHD2 CHD6 CHD7 CHD8 CHD9 CHMP3 CHMP4B CHORDC1 CHRNA6 CHRNB3 CHRNG CHST11 CHST3 CHSY1 CHURC1-FNTB CIAO3 CIBAR2 CILK1 CILP2 CISH CLASP2 CLCN5 CLDN4 CLHC1 CLIC4 CLIP1 CLK3 CLNK CLOCK CMIP CMTR2 CNDP2 CNGB3 CNIH3 CNKSR3 CNNM2 CNOT4 COG4 COG6 COL10A1 COL11A1 COL11A2 COL14A1 COL15A1 COL16A1 COL1A1 COL1A2 COL24A1 COL27A1 COL2A1 COL5A1 COL6A1 COL6A2 COL6A3 COL7A1 COL9A1 COL9A2 COL9A3 COLEC12 COLGALT2 COMP COX6B1 COX7A2L CPAMD8 CPEB1 CPED1 CPN1 CPN2 CPNE1 CPNE3 CPNE8 CPPED1 CPZ CRADD CREB3L2 CREB5 CREBRF CRHR1 CRIM1 CRIPT CRIPTO CRISPLD1 CRISPLD2 CRK CRTAP CRYBA2 CRYZL1 CS CSGALNACT1 CSGALNACT2 CSMD1 CTDP1 CTDSP2 CTDSPL CTIF CTNNA3 CTSF CTSK CUBN CUL1 CUL4A CUL4B CUL7 CUX1 CXCR5 CXXC5 CYFIP2 CYP11B1 CYP17A1 CYP19A1 CYP1A2 CYP21A2 CYP27B1 CYTL1 DAAM1 DAAM2 DAB2 DAB2IP DACH1 DBF4B DBX1 DCAF7 DCBLD1 DCC DCDC1 DCST2 DCTN2 DCUN1D4 DDAH1 DDC DDR2 DDX19B DDX27 DDX4 DDX46 DDX59 DENND1A DENND2B DENND6A DGKB DGKH DGKI DHCR24 DHCR7 DHRS7 DICER1 DIDO1 DIPK1A DIPK1B DIS3 DIS3L2 DKK3 DLC1 DLEU7 DLGAP1 DLGAP4 DLK1 DLX5 DMGDH DMP1 DNAAF10 DNAAF8 DNAAF9 DNAH2 DNAJC10 DNM3 DNMT1 DNMT3A DNMT3B DOCK3 DOCK9 DOT1L DPCD DPEP1 DPY30 DPYD DPYSL2 DR1 DRAM1 DROSHA DSCAM DSE DTL DUSP29 DUT DYM DYNC1I1 DYNC2H1 DYRK4 DYSF E2F7 EBF1 EBP ECE1 EDAR EDNRB EED EFCAB13 EFCAB5 EFEMP1 EFHC1 EFNB1 EHBP1 EHBP1L1 EIF2AK3 EIF2B5 EIF3E EIF4E2 EIF6 ELAVL1 ELL ELMO1 ELN ELOVL6 ELP1 EMC3 EML5 EML6 ENPP2 EPAS1 EPB41L1 EPB41L2 EPC1 EPDR1 EPHB1 ERBB4 ERC1 ERC2 ERCC2 ERCC3 ERF ERG ERGIC1 ERGIC2 ERRFI1 ESCO2 ESR1 ETAA1 ETS1 ETV1 ETV6 EVA1B EVA1C EVC EVC2 EVI5 EVX1 EXOC4 EXOC6B EXOSC9 EXT1 EXT2 EXTL3 EYA1 EYA4 EZH1 F2 FAF2 FAM114A1 FAM120A FAM13A FAM178B FAM20A FAM20C FAM222B FAM234B FAM3C FAM53B FANCA FANCC FANCD2 FANCD2OS FANCE FANCF FANCG FANCI FANCL FANCM FBLN1 FBLN5 FBN1 FBN2 FBN3 FBP1 FBXO27 FBXO9 FBXW4 FBXW8 FER FER1L5 FEZ2 FGD1 FGD5 FGF1 FGF18 FGF2 FGF23 FGFR1 FGFR2 FGFR3 FGFR4 FGFRL1 FGGY FHIP1A FHIT FHL2 FIBP FIGN FILIP1 FIP1L1 FKBP5 FKBP6 FLI1 FLNA FLNB FMN2 FN1 FNDC3A FNDC3B FNIP1 FNTB FOLH1 FOSL2 FOXC1 FOXD2 FOXK2 FOXO1 FOXO3 FOXP1 FOXP2 FRA10AC1 FRK FRY FRZB FUBP3 FUCA1 FURIN FUS G2E3 G6PC1 GAB2 GABPA GALNS GALR1 GAREM1 GARIN2 GASK1A GATA2 GBF1 GCK GCKR GDF5 GDNF GFPT2 GGACT GH1 GHR GHRHR GHSR GIGYF1 GIGYF2 GIP GIPC2 GIT1 GJA1 GJC1 GLB1 GLCCI1 GLDN GLI2 GLI3 GLIS1 GLIS3 GLS GMDS GML GMNC GNA12 GNAS GNG7 GNGT1 GNGT2 GNPAT GNPTAB GOLIM4 GOPC GPATCH2 GPC3 GPC6 GPD2 GPHB5 GPHN GPLD1 GPR19 GPR78 GPX7 GRB10 GRB2 GREB1 GRID1 GRIP1 GRK5 GRK6 GRM4 GRPEL2 GSC GSN GSTP1 GTF2H1 GUSB GYPA H6PD HAGHL HAO1 HAPSTR1 HAUS2 HCAR1 HCCS HCN4 HDAC11 HDAC4 HDAC9 HDLBP HECTD4 HERC1 HES7 HESX1 HEXB HEXIM1 HFE HGFAC HHIP HIF1AN HIRA HIVEP1 HIVEP3 HKDC1 HLA-DQB1 HLA-DRB1 HLA-F HLCS HLX HMBS HMCES HMG20A HMGA2 HMGCLL1 HMGN1 HMGN2 HMGXB4 HNF1A HNRNPC HNRNPK HNRNPUL1 HOMER2 HOMEZ HORMAD2 HOXA3 HOXA6 HOXB3 HOXD13 HOXD3 HP HPD HPN HPR HPRT1 HRAS HS6ST1 HS6ST3 HSCB HSD11B1 HSD17B11 HSD17B6 HSP90B1 HSPA2 HSPB7 HSPG2 HTR1B HTR2B HYAL1 HYCC2 IAH1 ICA1 ICAM3 ID4 IDH3A IDUA IER2 IFT122 IFT140 IFT43 IFT80 IFT88 IGBP1 IGDCC4 IGF1 IGF1R IGF2 IGF2BP1 IGF2BP2 IGF2BP3 IGFALS IGFBP3 IHH IKBKG IKZF2 IL16 IL17RD IL20RB IL40 ILRUN INHBC INO80 INPP4A INPP5E INS-IGF2 INSR INTS3 IP6K3 IPO8 IPPK IQANK1 IQGAP1 IRF2BP2 IRF3 ISG20 ISM1 ISOC2 IST1 ITGA9 ITGB8 ITPK1 ITPKC ITPR2 ITSN2 JAG1 JAZF1 JCAD JHY JRKL KALRN KANK1 KANK2 KANK3 KBTBD7 KCNA7 KCNH2 KCNIP3 KCNJ15 KCNJ16 KCNJ2 KCNK2 KCNK5 KCNK9 KCNQ1 KCNS3 KCTD19 KCTD7 KCTD9 KDM2A KDM4C KDM5C KDM6A KDM7A KERA KHNYN KIAA0319 KIAA1614 KIF11 KIF16B KIF18B KIF1A KIF1B KIF21A KIF6 KIFAP3 KIFBP KIZ KLF10 KLF3 KLHL29 KMT2B KMT5A KNOP1 KPNA3 KPNA7 KRAS KTN1 L3MBTL3 LAMA2 LAMA5 LAMC1 LATS2 LBR LCOR LCORL LDAH LDHB LDLRAD3 LDLRAD4 LEMD3 LFNG LGR4 LHPP LHX4 LIFR LIG1 LIG4 LIMCH1 LIMD1 LIN28B LINGO1 LMAN2L LMBR1 LMF1 LMF2 LMNA LOX LOXL1 LOXL2 LOXL4 LPAR1 LPCAT1 LPL LPP LRFN5 LRP1 LRP5 LRRC52 LRRC55 LRRC69 LRRC8C LRRFIP2 LRRK1 LRRK2 LSAMP LSM3 LSM4 LSP1 LSR LTBP1 LTBP2 LTBP4 LTO1 LUZP1 LYSMD1 MACF1 MALSU1 MAN1A2 MANBAL MAP2K1 MAP2K2 MAP2K3 MAP2K4 MAP2K5 MAP2K6 MAP3K1 MAP3K3 MAP3K7CL MAP4K3 MAP4K5 MAP6D1 MAPK1 MAPK10 MAPKAPK5 MARCHF5 MARK3 MARVELD3 MAST4 MATN3 MAX MBNL1 MC3R MC4R MCMBP MCPH1 MEAF6 MECOM MECP2 MED13 MED26 MED31 MED9 MEF2A MEF2D MEMO1 MEOX2 MEPE METTL3 MFAP2 MFSD2B MGAT1 MGP MGST3 MIA2 MICB MIER1 MKKS MKLN1 MKS1 MLLT1 MLXIPL MMAA MMP13 MMP2 MNAT1 MNMIP1 MOCS1 MORC3 MORN1 MOS MOXD1 MPP7 MPPED1 MROH1 MROH8 MRPL11 MRPL23 MRPL4 MRPS16 MRPS21 MSANTD1 MSRA MSRB3 MTCH2 MTERF1 MTERF4 MTFMT MTMR11 MTOR MUSK MVK MXD4 MYBL2 MYCN MYEOV MYH7 MYH7B MYH9 MYO18A MYO1C MYO1F MYO9A MYO9B MYPN MYT1 NAA25 NAA30 NADK2 NALCN NASP NAT16 NAV1 NBAS NBEA NBN NCAM1 NCAPG NCAPH NCKIPSD NCOA1 NCOA5 NCOA6 NCOR2 NCR3 NDFIP1 NDRG2 NDUFA13 NDUFB8 NEDD4 NEK7 NELFA NEU1 NEURL1 NF1 NFAT5 NFATC1 NFATC4 NFIB NFIC NFIX NFKBIL1 NGEF NHEJ1 NHLRC2 NID2 NIPBL NIPSNAP2 NKX1-1 NKX3-2 NME1-NME2 NME2 NMT1 NOG NOL9 NOLC1 NOP58 NOSIP NOSTRIN NOX4 NPAS3 NPC2 NPHP3 NPPC NPR2 NPR3 NPVF NR1D2 NR2C2 NR2E3 NR5A2 NREP NRG4 NRXN3 NSD1 NSF NSRP1 NT5DC1 NTN1 NUCB2 NUCKS1 NUCLEOLIN NUDT16L1 NUDT5 NUDT6 NUP205 NYAP2 OBSL1 OCRL ODAD2 ODF2L OFD1 OGA OIP5 OLFM3 OR5B21 OR5T2 OR5W2 OSGIN1 OSR1 OSTN OTUD1 OTUD4 OTUD7B OXCT1 P3H2 P4HA2 PABPC4L PACSIN2 PAH PALM2AKAP2 PAM PAMR1 PAN3 PAPLN PAPPA PAPPA2 PAPSS2 PARD3 PARN PARP12 PARP9 PARVB PATJ PAX2 PAX3 PAX8 PAX9 PBLD PCDHB16 PCGF2 PCGF5 PCNT PCNX4 PCOLCE2 PCSK5 PCSK6 PDCD11 PDCD6 PDCD6IP PDE10A PDE11A PDE1A PDE2A PDE3A PDE3B PDE4D PDE6A PDE7B PDE8A PDGFC PDGFRA PDGFRB PDIA6 PDIK1L PDLIM1 PDS5B PDXDC1 PEAK1 PELI2 PEMT PEX7 PFKP PGP PGS1 PHC1 PHEX PHF11 PHF2 PHF20 PHF21A PHF6 PHGDH PHLDB1 PHLPP2 PHTF2 PHYKPL PIBF1 PIEZO1 PIEZO2 PIGC PIGK PIK3C2A PIK3CA PIK3IP1 PIK3R1 PIP4K2B PIPOX PITPNB PITPNM2 PITRM1 PITX2 PKIA PLA2G6 PLAG1 PLCD3 PLCD4 PLCE1 PLCL1 PLCXD3 PLEC PLEKHA1 PLEKHA4 PLEKHA6 PLEKHA7 PLEKHH2 PLEKHM1 PLEKHM3 PLOD2 PLOD3 PLPP1 PLPP3 PLVAP PLXND1 PM20D2 PML PNKD PNP PNPT1 POC1A POGZ POLD3 POLE POLL POLN POLR1B POLR2A POU1F1 PPA2 PPARA PPARD PPIF PPP1R21 PPP1R3C PPP2R2D PPP2R3A PPP2R5B PPP2R5C PPP4R2 PQBP1 PRAG1 PRDM1 PRDM11 PRDM16 PRDX3 PRELID3B PREX1 PRG3 PRIM1 PRIM2 PRKCA PRKCD PRKCE PRKCZ PRKG1 PRKG2 PRLR PRMT7 PROKR1 PROP1 PROSER2 PRR16 PRR5L PRRC1 PRRX1 PRTFDC1 PRUNE1 PSEN2 PSMB9 PSMD1 PSMD13 PSMD2 PSORS1C1 PSORS1C2 PSTPIP1 PTBP1 PTBP3 PTCH1 PTCH2 PTEN PTH1R PTHLH PTK2 PTPDC1 PTPN1 PTPN11 PTPN14 PTPN4 PTPN9 PTPRF PTPRG PTPRJ PTPRK PTPRN PTPRR PUM1 PUM2 PWP1 PXDN PXK PXMP4 QPCT QSOX2 RAB11FIP4 RAB18 RAB22A RAB23 RAB26 RAB28 RAB3GAP1 RAB3GAP2 RAB40C RAB5IF RABGAP1 RABGAP1L RAD18 RAD51B RAF1 RAI1 RALGPS1 RALY RANBP10 RAP1GAP2 RAPH1 RAPSN RARA RARB RASA1 RASA2 RASSF6 RASSF8 RB1CC1 RBBP6 RBFOX1 RBL2 RBM28 RBM4B RBM6 RBMS1 RBMS3 RBMXL1 RBPMS RCBTB1 RCSD1 RECQL4 REEP3 RELA REPS1 RERE REST RETREG2 RFC1 RFLNA RFT1 RFX2 RGS17 RGS3 RGS7BP RHBDD1 RHCE RHOA RHOD RIPK3 RNF103-CHMP3 RNF11 RNF125 RNF135 RNF166 RNF19A RNF212 RNFT1 RNLS ROR2 RORA RORC RPE RPL11 RPL29 RPL35A RPL5 RPL6 RPN2 RPS17 RPS19 RPS24 RPS6KA3 RPS7 RPS9 RRAS2 RRBP1 RREB1 RSF1 RSPO3 RSRC1 RTN1 RTN4 RUNX2 RUNX3 RUSF1 RYK SACK1C SAE1 SAMD12 SAMD4A SAP130 SAP30BP SARM1 SARS2 SASH1 SAXO1 SBDS SBF2 SBNO1 SBNO2 SCAF11 SCAP SCAPER SCARA3 SCIN SCML4 SCN2A SCN4A SCNM1 SCP2 SCUBE1 SCUBE3 SDCCAG8 SDHA SDR16C5 SEC23A SEC23IP SEC31B SECISBP2 SELENON SELENOP SEMA3A SEMA3E SEMA6C SEMA6D SENP6 SEPTIN4 SEPTIN9 SERAC1 SERPINA1 SERPINA6 SERPINF1 SERPINH1 SESN1 SETD2 SETDB2 SF3A3 SFMBT2 SFRP1 SFRP4 SFXN2 SGMS1 SH2B3 SH3PXD2A SH3RF3 SH3YL1 SHH SHOX SHPRH SHROOM4 SIK3 SIL1 SIM1 SIM2 SIRT6 SKI SKIL SKOR2 SKP2 SLA2 SLBP SLC12A1 SLC12A2 SLC12A3 SLC14A2 SLC16A6 SLC16A9 SLC1A7 SLC22A1 SLC22A3 SLC22A4 SLC23A2 SLC23A3 SLC24A3 SLC25A37 SLC25A44 SLC26A2 SLC26A7 SLC26A8 SLC29A3 SLC2A1 SLC2A2 SLC2A6 SLC30A10 SLC34A3 SLC35C1 SLC35D1 SLC37A4 SLC38A1 SLC38A4 SLC38A9 SLC39A13 SLC39A8 SLC44A2 SLC44A4 SLC45A4 SLC4A4 SLC68A1 SLC6A12 SLC6A6 SLC6A8 SLC7A1 SLC8A1 SLC9C2 SLCO1C1 SLFNL1 SLIT3 SMAD1 SMAD3 SMAD6 SMAD7 SMAD9 SMARCA2 SMARCA4 SMARCAL1 SMARCD3 SMC1A SMC3 SMC6 SMCHD1 SMG6 SMIM20 SMIM23 SMLR1 SMOC1 SMOC2 SMPD1 SNAI1 SNAP91 SNED1 SNX29 SNX33 SOCS2 SOCS5 SORBS2 SORL1 SOS1 SOWAHB SOX3 SOX5 SOX9 SP3 SP7 SPARC SPARCL1 SPART SPATA17 SPC25 SPG7 SPIDR SPINDOC SPINK8 SPIRE2 SPMIP6 SPPL3 SPRED1 SPRYD3 SPSB1 SPTBN1 SPTY2D1 SRBD1 SRC SRD5A2 SRFBP1 SRGAP1 SRGAP3 SRPK2 SRRM1 SRRM2 SRRT SRY SSBP2 SSH2 SSTR5 ST6GALNAC3 STAG1 STAT5B STC1 STC2 STK3 STK4 STMN2 STOML1 STPG4 STRA8 STRBP STX3 STX8 STXBP4 SUCLG2 SUFU SUPT3H SUSD1 SUSD5 SYMPK SYN3 SYNE1 SYNE3 SYNPO2 SYT17 SYTL2 TAB1 TAFA2 TANC1 TAOK1 TAOK2 TAP1 TAP2 TAPBPL TASOR TASP1 TBC1D1 TBC1D21 TBC1D5 TBCA TBCD TBCE TBX1 TBX15 TBX18 TBX21 TBX3 TBX4 TBXT TC2N TCF20 TCF4 TCF7L2 TCP11 TDRD7 TDRKH TEAD1 TECPR2 TEDC1 TEKT5 TENT2 TENT4A TENT4B TENT5A TERB1 TET1 TET2 TEX264 TFAP4 TFB1M TFEB TFG TGFB1 TGFB2 TGFB3 TGFBI TGFBR1 TGFBR2 TGFBR3 TGIF2-RAB5IF THADA THBS2 THNSL1 THOP1 THRB THSD4 TIMP2 TK2 TKT TLCD3A TLE1 TLE3 TLK1 TLK2 TLN1 TLN2 TM2D3 TMBIM1 TMBIM4 TMEM106B TMEM129 TMEM131 TMEM151A TMEM165 TMEM176A TMEM259 TMEM266 TMEM270 TMEM71 TNC TNFRSF11B TNN TNPO1 TNPO3 TNR TNRC18 TNRC6A TNS3 TNXB TOP3B TOP6BL TOPBP1 TP53 TP63 TPCN2 TPH1 TPO TPPP TPST1 TPX2 TRA2B TRAF3IP2 TRAIP TRAP1 TRAPPC2 TRIM23 TRIM32 TRIM37 TRIM41 TRIM48 TRIM66 TRIM71 TRIM8 TRIP11 TRMT2A TRPC6 TRPM3 TRPS1 TRPV4 TSGA13 TSLIG3A TSPAN13 TSPAN33 TSPAN9 TSTD2 TTC13 TTC27 TTC3 TTC39A TTC7A TTC8 TTK TTLL12 TTLL5 TTN TUBA4A TUFT1 TULP1 TULP3 TULP4 TWIST1 TXN TXNDC17 TXNDC5 TXNL4B TXNRD1 TYW1 TYW1B UBE2L3 UBE2Q2 UBE3C UBE3D UBE4B UBR1 UBR4 UBTD2 UGGT1 UHRF1 UHRF2 ULK4 UQCC1 UQCC5 UQCC6 URB1 USP10 USP12 USP15 USP25 USP34 USP36 USP37 USP49 USP7 USP8 UST UTP4 UTP6 UXS1 VAMP1 VAMP5 VANGL2 VEPH1 VGLL3 VGLL4 VIT VMA12 VPS13B VPS33A VPS37D VPS54 VPS8 VTA1 VTI1A VTN VWA8 VXN WAC WASHC3 WBP1L WDFY2 WDPCP WDR3 WDR35 WDR70 WDR72 WDR81 WHR1 WNK1 WNT3 WNT4 WNT7A WNT9A WNT9B WRN WWC2 WWOX WWP2 XDH XPNPEP3 XPO7 XPR1 XRCC4 XRRA1 XXYLT1 XYLT1 YAP1 YJEFN3 YOD1 YTHDF2 YWHAB YWHAE ZAR1 ZBTB16 ZBTB18 ZBTB2 ZBTB20 ZBTB34 ZBTB35 ZBTB37 ZBTB38 ZBTB4 ZBTB46 ZBTB7C ZC3H11A ZC3H11B ZC3HC1 ZCCHC24 ZDHHC5 ZEB2 ZFAT ZFHX3 ZFP1 ZFP41 ZFP57 ZFP64 ZGPAT ZHX2 ZHX3 ZKSCAN3 ZKSCAN5 ZMIZ1 ZMPSTE24 ZNF112 ZNF143 ZNF169 ZNF19 ZNF219 ZNF273 ZNF304 ZNF318 ZNF333 ZNF341 ZNF345 ZNF346 ZNF354C ZNF366 ZNF367 ZNF384 ZNF385B ZNF423 ZNF438 ZNF451 ZNF462 ZNF471 ZNF483 ZNF518A ZNF521 ZNF532 ZNF536 ZNF575 ZNF585A ZNF606 ZNF608 ZNF628 ZNF638 ZNF652 ZNF678 ZNF687 ZNF710 ZNF784 ZNF800 ZNF827 ZNF829 ZNF878 ZNF98 ZNFX1 ZNHIT6 ZNRF3 ZRANB1 ZRANB2 ZRANB3 ZSCAN25 ZSCAN31 ZSCAN9 ZSWIM3 ZSWIM6 ZUP1 ZYG11B ZZEF1

Column: 41467_2021_21843_MOESM6_ESM.xlsx-Supplementary_Data_5-Unnamed_1
Caption: Dataset 5
Genes (1788): A3GALT2 AAGAB AAK1 AAMDC ABCA3 ABCB4 ABCE1 ABHD15 ABHD8 ABR ABRAXAS2 ABT1 ACAN ACBD4 ACO2 ACOXL ACP6 ACSBG1 ACSM3 ACSS2 ACTG2 ACTR3 ACY3 ADAM12 ADAM17 ADAMTS10 ADAMTS12 ADAMTS17 ADAMTS19 ADAMTS2 ADAMTS3 ADAMTS5 ADAMTS6 ADAMTSL1 ADAMTSL3 ADAMTSL4 ADAP2 ADAR ADARB2 ADCY3 ADCY5 ADCY6 ADCY9 ADGRD1 ADGRG6 ADGRL1 ADGRV1 ADISSP ADO AFAP1 AFAP1L2 AFF1 AFG1L AFG2A AFM AGAP1 AGFG1 AHCYL2 AHRR AK3 AKAIN1 AKAP13 AKR1A1 AKR1C1 AKT1 ALCAM ALDH1L2 ALG6 ALPK3 ALPL ALX4 AMZ1 ANAPC5 ANGEL2 ANGPT1 ANK3 ANKFN1 ANKH ANKRD13B ANKRD30A ANKS1A ANO1 ANP32B ANPEP ANTXR1 ANXA9 AOC1 AOPEP AP1G1 AP3B1 AP4E1 AP5B1 APBB3 APC APLNR APOC4 APOE APOLD1 ARAP3 ARF3 ARHGAP10 ARHGAP12 ARHGAP21 ARHGAP22 ARHGAP24 ARHGAP26 ARHGAP32 ARHGEF11 ARHGEF12 ARID1A ARID3B ARID4B ARID5B ARL11 ARL14EP ARL15 ARRDC4 ARSB ARSG ARSI ARSJ AS3MT ASAP1 ASB1 ASPN ASTN2 ASXL2 ATAD2B ATAD5 ATF1 ATF6B ATF7 ATG12 ATG7 ATL2 ATP1B2 ATP2B2 ATP5MC2 ATP5MK ATP9A ATP9B ATXN10 ATXN3 AUP1 AVL9 AXIN1 AXIN2 B3GNT7 B3GNT8 B4GALNT3 BABAM2 BAG3 BAIAP2 BANF2 BARHL2 BBS1 BBS4 BBS9 BCKDHB BCKDK BCL11A BCL2L11 BCL2L12 BCL2L2 BCL2L2-PABPN1 BCL6 BCL7A BCL9 BCL9L BEND6 BHLHE40 BICRA BIRC6 BLM BLMH BMAL1 BMF BMP2 BMP5 BMP6 BNC2 BNIP3L BNIPL BOC BOK BPTF BRAP BRD3 BSN BTBD9 BTN2A1 BTN3A1 C10orf71 C12orf56 C16orf95 C20orf203 C22orf39 C5 C6 C6orf58 C8orf34 CAB39L CABLES1 CACNA1D CACNA1H CACNA2D3 CACUL1 CADPS2 CALCB CALCOCO2 CALCR CALU CAMK1D CAMKMT CAMP CAPZA1 CAPZB CARNS1 CARS1 CATSPERB CAV2 CBLB CBX6 CCDC171 CCDC175 CCDC3 CCDC50 CCDC6 CCDC66 CCDC73 CCDC8 CCDC85A CCDC88A CCDC91 CCNA2 CCND1 CCND2 CCND3 CCNE1 CCNF CCT6A CD276 CD2AP CD59 CD79B CDADC1 CDC14B CDC20B CDC23 CDC42BPA CDC42EP3 CDC42SE1 CDC42SE2 CDCA7L CDH11 CDH22 CDK14 CDK17 CDK5RAP2 CDK6 CDKN1A CDKN1B CDKN2C CDS2 CELF6 CELSR2 CENPF CENPM CENPO CENPP CENPW CEP104 CEP112 CEP120 CEP128 CEP135 CEP192 CEP250 CEP63 CERK CERS2 CES3 CFAP299 CFAP61 CFAP65 CFDP1 CHCHD3 CHD1L CHD2 CHD6 CHD7 CHD8 CHD9 CHMP3 CHMP4B CHORDC1 CHRNA6 CHRNB3 CHST11 CHSY1 CHURC1-FNTB CIAO3 CIBAR2 CILP2 CISH CLASP2 CLDN4 CLHC1 CLIC4 CLIP1 CLK3 CLNK CLOCK CMIP CMTR2 CNDP2 CNGB3 CNIH3 CNKSR3 CNNM2 CNOT4 COG4 COG6 COL11A1 COL11A2 COL14A1 COL15A1 COL16A1 COL1A2 COL24A1 COL27A1 COL2A1 COL6A1 COL6A2 COL6A3 COL7A1 COL9A2 COLEC12 COLGALT2 COX6B1 COX7A2L CPAMD8 CPEB1 CPED1 CPN1 CPN2 CPNE1 CPNE3 CPNE8 CPPED1 CPZ CRADD CREB3L2 CREB5 CREBRF CRHR1 CRIM1 CRIPT CRIPTO CRISPLD1 CRISPLD2 CRK CRYBA2 CRYZL1 CS CSGALNACT1 CSGALNACT2 CSMD1 CTDSP2 CTDSPL CTIF CTNNA3 CTSF CUBN CUL1 CUL4A CUX1 CXCR5 CXXC5 CYFIP2 CYP17A1 CYP19A1 CYP1A2 CYTL1 DAAM1 DAAM2 DAB2 DAB2IP DACH1 DBF4B DBX1 DCAF7 DCBLD1 DCC DCDC1 DCST2 DCTN2 DCUN1D4 DDAH1 DDC DDR2 DDX19B DDX27 DDX4 DDX46 DDX59 DENND1A DENND2B DENND6A DGKH DGKI DHCR24 DHRS7 DICER1 DIDO1 DIPK1A DIPK1B DIS3 DIS3L2 DKK3 DLC1 DLEU7 DLGAP1 DLGAP4 DLK1 DLX5 DMGDH DMP1 DNAAF10 DNAAF8 DNAAF9 DNAH2 DNAJC10 DNM3 DNMT1 DNMT3A DNMT3B DOCK3 DOCK9 DOT1L DPCD DPEP1 DPY30 DPYD DPYSL2 DR1 DRAM1 DROSHA DSCAM DSE DTL DUSP29 DUT DYM DYNC1I1 DYRK4 DYSF E2F7 EBF1 ECE1 EDAR EDNRB EED EFCAB13 EFCAB5 EFEMP1 EFHC1 EHBP1 EHBP1L1 EIF2AK3 EIF2B5 EIF3E EIF4E2 EIF6 ELAVL1 ELL ELMO1 ELN ELOVL6 ELP1 EMC3 EML5 EML6 ENPP2 EPAS1 EPB41L1 EPB41L2 EPC1 EPDR1 EPHB1 ERBB4 ERC1 ERC2 ERF ERG ERGIC1 ERGIC2 ERRFI1 ESR1 ETAA1 ETS1 ETV1 ETV6 EVA1B EVA1C EVI5 EVX1 EXOC4 EXOC6B EXOSC9 EXTL3 EYA1 EYA4 EZH1 F2 FAF2 FAM114A1 FAM120A FAM13A FAM178B FAM20A FAM222B FAM234B FAM3C FAM53B FANCC FANCD2 FANCD2OS FANCI FBLN1 FBLN5 FBN1 FBN2 FBN3 FBP1 FBXO27 FBXO9 FBXW4 FBXW8 FER FER1L5 FEZ2 FGD5 FGF1 FGF18 FGF2 FGFR1 FGFR4 FGFRL1 FGGY FHIP1A FHIT FHL2 FIBP FIGN FILIP1 FIP1L1 FKBP5 FKBP6 FLI1 FLNB FMN2 FN1 FNDC3A FNDC3B FNIP1 FNTB FOLH1 FOSL2 FOXC1 FOXD2 FOXK2 FOXO1 FOXO3 FOXP1 FOXP2 FRA10AC1 FRK FRY FRZB FUBP3 FURIN FUS G2E3 GAB2 GABPA GALNS GALR1 GAREM1 GARIN2 GASK1A GATA2 GBF1 GCK GCKR GDNF GFPT2 GGACT GHR GHRHR GHSR GIGYF1 GIGYF2 GIP GIPC2 GIT1 GJC1 GLCCI1 GLDN GLI2 GLI3 GLIS1 GLIS3 GLS GMDS GML GMNC GNA12 GNAS GNG7 GNGT1 GNGT2 GNPTAB GOLIM4 GOPC GPATCH2 GPD2 GPHB5 GPHN GPLD1 GPR19 GPR78 GPX7 GRB10 GRB2 GREB1 GRID1 GRIP1 GRK5 GRK6 GRM4 GRPEL2 GSN GSTP1 GTF2H1 GYPA H6PD HAGHL HAO1 HAPSTR1 HAUS2 HCAR1 HCN4 HDAC11 HDAC9 HDLBP HECTD4 HES7 HEXB HEXIM1 HFE HGFAC HHIP HIF1AN HIRA HIVEP1 HIVEP3 HKDC1 HLA-DQB1 HLA-DRB1 HLA-F HLCS HLX HMBS HMCES HMG20A HMGA2 HMGCLL1 HMGN1 HMGN2 HMGXB4 HNF1A HNRNPC HNRNPK HNRNPUL1 HOMER2 HOMEZ HORMAD2 HOXA3 HOXA6 HOXB3 HOXD13 HOXD3 HP HPD HPN HPR HS6ST1 HS6ST3 HSCB HSD11B1 HSD17B11 HSD17B6 HSP90B1 HSPA2 HSPB7 HSPG2 HTR1B HTR2B HYCC2 IAH1 ICA1 ICAM3 ID4 IDH3A IER2 IFT140 IFT43 IFT88 IGDCC4 IGF1 IGF1R IGF2BP1 IGF2BP2 IGF2BP3 IGFBP3 IKZF2 IL16 IL17RD IL20RB IL40 ILRUN INHBC INO80 INPP4A INPP5E INS-IGF2 INSR INTS3 IP6K3 IPO8 IPPK IQANK1 IQGAP1 IRF2BP2 IRF3 ISG20 ISM1 ISOC2 IST1 ITGA9 ITGB8 ITPK1 ITPKC ITPR2 ITSN2 JAG1 JAZF1 JCAD JHY JRKL KALRN KANK1 KANK2 KANK3 KBTBD7 KCNA7 KCNH2 KCNIP3 KCNJ15 KCNJ16 KCNJ2 KCNK2 KCNK5 KCNK9 KCNQ1 KCNS3 KCTD19 KCTD7 KCTD9 KDM2A KDM4C KDM7A KERA KHNYN KIAA0319 KIAA1614 KIF11 KIF16B KIF18B KIF1A KIF1B KIF21A KIF6 KIFAP3 KIZ KLF10 KLF3 KLHL29 KMT2B KMT5A KNOP1 KPNA3 KPNA7 KTN1 L3MBTL3 LAMA2 LAMA5 LAMC1 LATS2 LCOR LCORL LDAH LDHB LDLRAD3 LDLRAD4 LFNG LGR4 LHPP LIG1 LIMCH1 LIMD1 LIN28B LINGO1 LMAN2L LMF1 LMF2 LMNA LOX LOXL1 LOXL2 LOXL4 LPAR1 LPCAT1 LPL LPP LRP1 LRP5 LRRC52 LRRC55 LRRC69 LRRC8C LRRFIP2 LRRK1 LRRK2 LSAMP LSM3 LSM4 LSP1 LSR LTBP1 LTBP2 LTBP4 LTO1 LUZP1 LYSMD1 MACF1 MALSU1 MAN1A2 MANBAL MAP2K1 MAP2K2 MAP2K3 MAP2K4 MAP2K5 MAP2K6 MAP3K1 MAP3K3 MAP3K7CL MAP4K3 MAP4K5 MAP6D1 MAPK1 MAPK10 MAPKAPK5 MARCHF5 MARK3 MARVELD3 MAST4 MATN3 MAX MBNL1 MC3R MCMBP MCPH1 MEAF6 MECOM MED13 MED26 MED31 MED9 MEF2A MEF2D MEMO1 MEOX2 MEPE METTL3 MFAP2 MFSD2B MGAT1 MGST3 MIA2 MICB MIER1 MKLN1 MLLT1 MLXIPL MMAA MNAT1 MNMIP1 MOCS1 MORC3 MORN1 MOS MOXD1 MPP7 MPPED1 MROH1 MROH8 MRPL11 MRPL23 MRPL4 MRPS21 MSANTD1 MSRA MSRB3 MTCH2 MTERF1 MTERF4 MTFMT MTMR11 MTOR MUSK MVK MXD4 MYBL2 MYEOV MYH7 MYH7B MYH9 MYO18A MYO1C MYO1F MYO9A MYO9B MYPN MYT1 NAA25 NAA30 NADK2 NALCN NASP NAT16 NAV1 NBEA NCAM1 NCAPG NCAPH NCKIPSD NCOA1 NCOA5 NCOA6 NCOR2 NCR3 NDFIP1 NDRG2 NDUFA13 NDUFB8 NEDD4 NEK7 NELFA NEURL1 NF1 NFAT5 NFATC1 NFATC4 NFIB NFIC NFKBIL1 NGEF NHEJ1 NHLRC2 NID2 NIPSNAP2 NKX1-1 NME1-NME2 NME2 NMT1 NOG NOL9 NOLC1 NOP58 NOSIP NOSTRIN NOX4 NPAS3 NPC2 NPHP3 NPPC NPR2 NPR3 NPVF NR1D2 NR2C2 NR2E3 NR5A2 NREP NRG4 NRXN3 NSD1 NSF NSRP1 NT5DC1 NTN1 NUCB2 NUCKS1 NUCLEOLIN NUDT16L1 NUDT5 NUDT6 NUP205 NYAP2 ODAD2 ODF2L OGA OIP5 OLFM3 OR5B21 OR5T2 OR5W2 OSGIN1 OSR1 OSTN OTUD1 OTUD4 OTUD7B OXCT1 P3H2 P4HA2 PABPC4L PACSIN2 PAH PALM2AKAP2 PAM PAMR1 PAN3 PAPLN PAPPA PAPPA2 PAPSS2 PARD3 PARN PARP12 PARP9 PARVB PATJ PAX2 PAX8 PAX9 PBLD PCDHB16 PCGF2 PCGF5 PCNT PCNX4 PCOLCE2 PCSK5 PCSK6 PDCD11 PDCD6 PDCD6IP PDE10A PDE11A PDE1A PDE2A PDE3A PDE3B PDE4D PDE6A PDE7B PDE8A PDGFC PDIA6 PDIK1L PDLIM1 PDS5B PDXDC1 PEAK1 PELI2 PEMT PFKP PGP PGS1 PHC1 PHF11 PHF2 PHF20 PHF21A PHGDH PHLDB1 PHLPP2 PHTF2 PHYKPL PIEZO1 PIEZO2 PIGC PIGK PIK3C2A PIK3IP1 PIK3R1 PIP4K2B PIPOX PITPNB PITPNM2 PITRM1 PKIA PLA2G6 PLAG1 PLCD3 PLCD4 PLCE1 PLCL1 PLCXD3 PLEC PLEKHA1 PLEKHA4 PLEKHA6 PLEKHA7 PLEKHH2 PLEKHM1 PLEKHM3 PLOD2 PLOD3 PLPP1 PLPP3 PLVAP PLXND1 PM20D2 PML PNKD PNP PNPT1 POGZ POLD3 POLE POLL POLN POLR1B POLR2A POU1F1 PPA2 PPARA PPARD PPIF PPP1R21 PPP1R3C PPP2R2D PPP2R3A PPP2R5C PPP4R2 PRAG1 PRDM1 PRDM11 PRDM16 PRDX3 PRELID3B PREX1 PRG3 PRIM1 PRIM2 PRKCA PRKCD PRKCE PRKCZ PRKG1 PRKG2 PRLR PRMT7 PROKR1 PROSER2 PRR16 PRR5L PRRC1 PRRX1 PRTFDC1 PRUNE1 PSEN2 PSMB9 PSMD1 PSMD13 PSMD2 PSORS1C1 PSORS1C2 PSTPIP1 PTBP1 PTBP3 PTCH1 PTH1R PTHLH PTK2 PTPDC1 PTPN1 PTPN11 PTPN14 PTPN4 PTPN9 PTPRF PTPRG PTPRJ PTPRK PTPRN PTPRR PUM1 PUM2 PWP1 PXDN PXK PXMP4 QPCT QSOX2 RAB11FIP4 RAB18 RAB22A RAB23 RAB26 RAB28 RAB40C RAB5IF RABGAP1 RABGAP1L RAD18 RAD51B RAF1 RALGPS1 RALY RANBP10 RAP1GAP2 RAPH1 RAPSN RARA RARB RASA1 RASA2 RASSF6 RASSF8 RB1CC1 RBBP6 RBFOX1 RBL2 RBM4B RBM6 RBMS1 RBMS3 RBMXL1 RBPMS RCBTB1 RCSD1 REEP3 RELA REPS1 RERE REST RETREG2 RFC1 RFLNA RFT1 RFX2 RGS17 RGS3 RGS7BP RHBDD1 RHCE RHOA RHOD RIPK3 RNF103-CHMP3 RNF11 RNF135 RNF166 RNF19A RNF212 RNFT1 RNLS ROR2 RORA RORC RPE RPL29 RPL6 RPN2 RPS9 RRAS2 RRBP1 RREB1 RSF1 RSPO3 RSRC1 RTN1 RTN4 RUNX2 RUNX3 RUSF1 RYK SACK1C SAE1 SAMD12 SAMD4A SAP130 SAP30BP SARM1 SARS2 SASH1 SAXO1 SBF2 SBNO1 SBNO2 SCAF11 SCAP SCAPER SCARA3 SCIN SCML4 SCN2A SCN4A SCNM1 SCP2 SCUBE1 SCUBE3 SDCCAG8 SDR16C5 SEC23IP SEC31B SELENON SELENOP SEMA6C SEMA6D SENP6 SEPTIN4 SEPTIN9 SERAC1 SERPINA1 SERPINA6 SERPINF1 SERPINH1 SESN1 SETDB2 SF3A3 SFMBT2 SFRP1 SFRP4 SFXN2 SGMS1 SH2B3 SH3PXD2A SH3RF3 SH3YL1 SHPRH SIK3 SIM2 SIRT6 SKI SKIL SKOR2 SKP2 SLA2 SLBP SLC12A1 SLC12A2 SLC12A3 SLC14A2 SLC16A6 SLC16A9 SLC1A7 SLC22A1 SLC22A3 SLC22A4 SLC23A2 SLC23A3 SLC24A3 SLC25A37 SLC25A44 SLC26A7 SLC26A8 SLC2A1 SLC2A6 SLC30A10 SLC38A1 SLC38A4 SLC38A9 SLC39A8 SLC44A2 SLC44A4 SLC45A4 SLC68A1 SLC6A12 SLC6A6 SLC7A1 SLC8A1 SLC9C2 SLCO1C1 SLFNL1 SLIT3 SMAD1 SMAD3 SMAD6 SMAD7 SMAD9 SMARCA4 SMARCD3 SMC6 SMCHD1 SMG6 SMIM20 SMIM23 SMLR1 SMOC1 SMOC2 SNAI1 SNAP91 SNED1 SNX29 SNX33 SOCS2 SOCS5 SORBS2 SORL1 SOWAHB SOX5 SP3 SP7 SPARC SPARCL1 SPART SPATA17 SPC25 SPG7 SPIDR SPINDOC SPINK8 SPIRE2 SPMIP6 SPPL3 SPRED1 SPRYD3 SPSB1 SPTBN1 SPTY2D1 SRBD1 SRC SRD5A2 SRFBP1 SRGAP1 SRGAP3 SRPK2 SRRM1 SRRM2 SRRT SSBP2 SSH2 SSTR5 ST6GALNAC3 STAG1 STC1 STC2 STK3 STK4 STMN2 STOML1 STPG4 STRA8 STRBP STX3 STX8 STXBP4 SUCLG2 SUFU SUPT3H SUSD1 SUSD5 SYMPK SYN3 SYNE1 SYNE3 SYNPO2 SYT17 SYTL2 TAB1 TAFA2 TANC1 TAOK1 TAOK2 TAP1 TAP2 TAPBPL TASOR TASP1 TBC1D1 TBC1D21 TBC1D5 TBCA TBCD TBX15 TBX18 TBX21 TBX3 TBX4 TBXT TC2N TCF20 TCF4 TCF7L2 TCP11 TDRD7 TDRKH TEAD1 TECPR2 TEDC1 TEKT5 TENT2 TENT4A TENT4B TENT5A TERB1 TET1 TET2 TEX264 TFAP4 TFB1M TFEB TFG TGFB1 TGFB2 TGFB3 TGFBI TGFBR1 TGFBR3 TGIF2-RAB5IF THADA THBS2 THNSL1 THOP1 THRB THSD4 TIMP2 TK2 TLCD3A TLE1 TLE3 TLK1 TLK2 TLN1 TLN2 TM2D3 TMBIM1 TMBIM4 TMEM106B TMEM129 TMEM131 TMEM151A TMEM165 TMEM176A TMEM259 TMEM266 TMEM270 TMEM71 TNC TNN TNPO1 TNPO3 TNR TNRC18 TNRC6A TNS3 TNXB TOP6BL TOPBP1 TP53 TPCN2 TPH1 TPO TPST1 TPX2 TRA2B TRAF3IP2 TRAIP TRAP1 TRIM23 TRIM41 TRIM48 TRIM66 TRIM71 TRIM8 TRIP11 TRMT2A TRPC6 TRPM3 TRPS1 TSGA13 TSLIG3A TSPAN13 TSPAN33 TSPAN9 TSTD2 TTC13 TTC27 TTC3 TTC39A TTC7A TTC8 TTK TTLL12 TTLL5 TTN TUBA4A TUFT1 TULP1 TULP3 TULP4 TXN TXNDC17 TXNDC5 TXNL4B TXNRD1 TYW1 TYW1B UBE2L3 UBE2Q2 UBE3D UBE4B UBR1 UBR4 UBTD2 UGGT1 UHRF1 UHRF2 ULK4 UQCC1 UQCC5 UQCC6 URB1 USP10 USP12 USP15 USP25 USP34 USP36 USP37 USP49 USP7 USP8 UST UTP4 UTP6 UXS1 VAMP1 VAMP5 VANGL2 VEPH1 VGLL3 VGLL4 VIT VMA12 VPS13B VPS33A VPS37D VPS54 VPS8 VTA1 VTI1A VTN VWA8 VXN WAC WASHC3 WBP1L WDFY2 WDPCP WDR3 WDR70 WDR72 WDR81 WHR1 WNK1 WNT3 WNT4 WNT9A WNT9B WWC2 WWOX WWP2 XDH XPNPEP3 XPO7 XPR1 XRRA1 XXYLT1 YAP1 YJEFN3 YOD1 YTHDF2 YWHAB YWHAE ZAR1 ZBTB2 ZBTB20 ZBTB34 ZBTB35 ZBTB37 ZBTB38 ZBTB4 ZBTB46 ZBTB7C ZC3H11A ZC3H11B ZC3HC1 ZCCHC24 ZDHHC5 ZEB2 ZFAT ZFHX3 ZFP1 ZFP41 ZFP57 ZFP64 ZGPAT ZHX2 ZHX3 ZKSCAN3 ZKSCAN5 ZMIZ1 ZMPSTE24 ZNF112 ZNF143 ZNF169 ZNF19 ZNF219 ZNF273 ZNF304 ZNF318 ZNF333 ZNF341 ZNF345 ZNF346 ZNF354C ZNF366 ZNF367 ZNF384 ZNF385B ZNF423 ZNF438 ZNF451 ZNF462 ZNF471 ZNF483 ZNF518A ZNF521 ZNF532 ZNF536 ZNF575 ZNF585A ZNF606 ZNF608 ZNF628 ZNF638 ZNF652 ZNF678 ZNF687 ZNF710 ZNF784 ZNF800 ZNF827 ZNF829 ZNF878 ZNF98 ZNFX1 ZNHIT6 ZNRF3 ZRANB1 ZRANB2 ZRANB3 ZSCAN25 ZSCAN31 ZSCAN9 ZSWIM3 ZSWIM6 ZUP1 ZYG11B ZZEF1

Column: 41467_2021_21843_MOESM6_ESM.xlsx-Supplementary_Data_5-List_of_height_genes_and_their_respective_annotations
Caption: Dataset 5
Genes (44): ACAN ACP5 ADAMTS17 ARID1B B3GAT3 B4GALT7 CRIPT DGKB FGFR3 GH1 GHR GHSR GSC HMGA2 IGF1 IGF1R IGFALS KDM6A LHX4 LRFN5 NBAS NPPC NPR2 NSD1 PAPPA2 PDGFRA PIBF1 POC1A PROP1 PTCH1 SEMA3A SHOX SMARCA2 TBX1 TKT TMEM165 TNFRSF11B TOP3B TPPP TULP4 UBE3C XRCC4 XYLT1 ZBTB18

Column: 41467_2021_21843_MOESM6_ESM.xlsx-Supplementary_Data_5-Unnamed_3
Caption: Dataset 5
Genes (20): CDKN1B DNMT3A EED FBN1 FGFR3 HERC1 IGF1R NPPC NPR2 PDGFRB PIK3CA PPP2R5B PPP2R5C RNF125 RNF135 SEC23A SETD2 SHOX SIM1 TGFB3

Column: 41467_2021_21843_MOESM6_ESM.xlsx-Supplementary_Data_5-Unnamed_4
Caption: Dataset 5
Genes (20): ANKH CYP19A1 FBN1 FBN2 FGFR3 GPC3 HMGA2 HRAS IGF1R IGF2 NFIX NOG NPPC NPR2 NSD1 PTEN RNF135 SHOX SLC6A8 SRY

Column: 41467_2021_21843_MOESM6_ESM.xlsx-Supplementary_Data_5-Unnamed_5
Caption: Dataset 5
Genes (246): ACAN ACP5 ADAMTS10 ADAMTS2 ADAMTSL2 AGPS ALG12 ALMS1 ALPL ARL6 ARSB ARSL ATP6V0A2 ATP7A ATP8B1 ATR ATRX B3GLCT B4GALT7 BBS1 BBS10 BBS12 BBS2 BBS4 BBS5 BBS7 BBS9 BMPR1B BRAF BRCA2 BTK BUB1B CA2 CCDC28B CEP290 CHD7 CHRNG CHST3 CILK1 CLCN5 COL10A1 COL11A1 COL11A2 COL1A1 COL1A2 COL2A1 COL5A1 COL9A1 COL9A2 COL9A3 COMP CRTAP CTDP1 CTSK CUL4B CUL7 CYP11B1 CYP19A1 CYP21A2 CYP27B1 DDR2 DHCR7 DYM DYNC2H1 EBP EFNB1 EIF2AK3 ERCC2 ERCC3 ESCO2 ESR1 EVC EVC2 EXT1 EXT2 FAM20C FANCA FANCC FANCD2 FANCE FANCF FANCG FANCI FANCL FANCM FBN1 FGD1 FGF23 FGFR2 FGFR3 FLNA FLNB FOXC1 FUCA1 G6PC1 GALNS GDF5 GH1 GHR GHRHR GHSR GJA1 GLB1 GLI3 GNAS GNPAT GNPTAB GPC6 GUSB HCCS HDAC4 HES7 HESX1 HMGA2 HOXD13 HPRT1 HRAS HSPG2 HYAL1 IDUA IFT122 IFT80 IGBP1 IGF1 IGF1R IHH IKBKG JAG1 KCNJ2 KDM5C KIFBP KRAS LBR LEMD3 LFNG LHX4 LIFR LIG4 LMBR1 LMNA LRP5 MAP2K1 MAP2K2 MATN3 MC4R MECP2 MGP MKKS MKS1 MMP13 MMP2 MRPS16 MYCN NBN NEU1 NF1 NIPBL NKX3-2 NPPC NPR2 OBSL1 OCRL OFD1 PAPSS2 PAX3 PAX8 PCNT PEX7 PHEX PHF6 PITX2 POU1F1 PQBP1 PROP1 PTCH1 PTCH2 PTH1R PTHLH PTPN11 RAB23 RAB3GAP1 RAB3GAP2 RAF1 RAI1 RBM28 RECQL4 ROR2 RPL11 RPL35A RPL5 RPS17 RPS19 RPS24 RPS6KA3 RPS7 RUNX2 SBDS SDHA SECISBP2 SEMA3E SERPINH1 SHH SHOX SHROOM4 SIL1 SLC26A2 SLC29A3 SLC2A2 SLC34A3 SLC35C1 SLC35D1 SLC37A4 SLC39A13 SLC4A4 SLC6A8 SMARCAL1 SMC1A SMC3 SMPD1 SOS1 SOX3 SOX9 SPART STAT5B TBCE TBX1 TBX15 TCF4 TGFBR1 TGFBR2 THRB TNFRSF11B TP63 TRAPPC2 TRIM32 TRIM37 TRIP11 TRPS1 TRPV4 TWIST1 UBR1 WDR35 WNT3 WNT7A WRN ZBTB16

Column: 41467_2021_21843_MOESM2_ESM.xlsx-Supplementary_Data_1-Supplementary_Data_1
Caption: Dataset 1
Genes (102): ABCA1 ABCB1 ABCC1 ABCC8 ABCG1 ADH1C ADORA3 AGT AGTR2 AKT2 AKT3 ALPP ANGPTL3 ANGPTL4 ANGPTL8 APOA1 APOB APOC3 AQP4 BDKRB2 CASR CCL5 CCR5 CD40LG CETP CHGA CRP CYP11B1 CYP19A1 CYP1A2 CYP2D6 DIO1 EGLN1 F2 F2R F2RL3 F5 F7 F8 F9 FGA FGB FGF23 FGFR3 FGG FSHR G6PC2 GALNT2 GCK GCM2 GNA11 HBA2 HBB IGF1R IL33R IL4R INSIG2 KCNJ2 KCNQ1 KISS1R KITLG KLF1 KLK3 LCAT LCT LDLR LEP LIPG LPL LRP5 MBL2 MC2R NGF NPC1 NPC1L1 NPPC NPR2 NQO2 NR0B2 NR3C1 NTRK1 OCA2 PCSK9 PPARA PPARG PRNP PTGS2 REN SCARB1 SCN4A SCN9A SHMT1 SHOX SLC11A2 SLC14A2 SLC22A12 SLC26A9 SOST TFPI TLR4 VDR VWF
